Paper: PMC8674201
Gene lists read by software from the paper's tables and supplementary files (Rummagene). Names were converted to human gene symbols, whatever the organism studied; row order is not kept.

Column: Table_6.xlsx-Sheet2-Unnamed_1; Table_5.xlsx-Sheet1-Unnamed_1; Table_5.xlsx-Sheet1-Unnamed_2
Caption: red module was still 0.7123, which was above the experience threshold of 0.70 ( **Supplementary Table S6**)  Click here for additional data file
Genes (25): TTLL13, DGAT2, AQP7, ASXL3, ACTN3, NPIPB13, CYP24A1, XKR7, F13A1, PLA2G4A, SUSD2, MS4A18, IFIT3, EFCAB10, SCGB2A1, IKZF1, LHFPL6, KCNC1, NAPB, CDC20B, IL20RB, KRT6C, HLA-G, HCRTR2, KCNK12

Column: Table_6.xlsx-Sheet2-Unnamed_2; Table_1.xlsx-primer-Supplement_table_S1_Primer_sequence_of_16_hub_genes_by_qRT-PCR
Caption: red module was still 0.7123, which was above the experience threshold of 0.70 ( **Supplementary Table S6**)  Click here for additional data file
Genes (10): LHFPL6, PLA2G4A, AQP7, ASXL3, DGAT2, CYP24A1, XKR7, ACTN3, CDC20B, MS4A18
